Paper: PMC5333917
Source: Rummagene, which extracts columns of genes from supplementary tables. Genes are given as human symbols even where the study used another organism, and not in the table's order.

Column: ppat.1006216.s014.xls-工作表2-Unnamed_1
Caption: (K471R) compared to JMJD2A-WT 24 hrs after KSHV reactivation. Gene list was shown in **S7 Table**  Pathways identified in genes up-regulated by JMJD2A SUMOylation.(XLS)  Click here for additional data file
Genes (34): ABTB2, CDH2, CILP, DLG2, FAM131C, FMO4, FOS, GGT6, GPA33, H2AC21, H2BC21, HBE1, HSPA6, KLF5, KRT83, LLGL2, MARK2, NAB2, NR4A1, PCDH15, PMP22, PTGS2, RND2, RRP15, S100A9, SAMD11, SLC12A6, SLC16A6, TAS2R14, TBX3, TGIF1, TNN, USP35, ZNF215

Column: ppat.1006216.s014.xls-工作表2-Unnamed_2
Genes (33): ABTB2, CDH2, CILP, DLG2, FAM131C, FMO4, GGT6, GPA33, H2AC21, H2BC21, HBE1, HSPA6, KLF5, KRT83, LLGL2, MARK2, NAB2, NR4A1, PCDH15, PMP22, PTGS2, RND2, RRP15, S100A9, SAMD11, SLC12A6, SLC16A6, TAS2R14, TBX3, TGIF1, TNN, USP35, ZNF215

Column: ppat.1006216.s014.xls-工作表2-Unnamed_3
Genes (32): ABTB2, CDH2, CILP, DLG2, FAM131C, FMO4, GGT6, GPA33, H2AC21, H2BC21, HBE1, HSPA6, KLF5, KRT83, LLGL2, MARK2, NAB2, NR4A1, PCDH15, PMP22, PTGS2, RRP15, S100A9, SAMD11, SLC12A6, SLC16A6, TAS2R14, TBX3, TGIF1, TNN, USP35, ZNF215

Column: ppat.1006216.s014.xls-工作表2-Unnamed_4
Genes (29): ATF3, BNIPL, BSCL2, CDH2, EIF3CL, FMO4, FOS, GPA33, GSTM2, H2BC21, HBE1, IL10, KRT17, MMP15, NFAT5, NR4A1, PCDH15, PMP22, PTGS2, RBM15, S100A9, SLC12A6, SLC16A6, TAS2R14, TBX3, TBX6, TNN, USP35, ZNF215

Column: ppat.1006216.s014.xls-工作表2-Unnamed_5
Genes (14): AMIGO1, APOA2, CAPN8, CDH2, CNTNAP1, GGT6, GPRC5A, IL10, ISG15, MAGI3, MYCL, PTGS2, S100A9, TNN

Column: ppat.1006216.s014.xls-工作表2-Unnamed_6
Genes (13): AMIGO1, APOA2, CAPN8, CDH2, CNTNAP1, GGT6, GPRC5A, IL10, ISG15, MAGI3, PTGS2, S100A9, TNN

Column: ppat.1006216.s014.xls-工作表2-Unnamed_7
Genes (12): ATF3, CDH2, FOS, IL10, KLF5, NFKB2, NR4A1, PMP22, PTGS2, S100A9, TBX3, TNN

Column: ppat.1006216.s014.xls-工作表2-Unnamed_8
Genes (13): ATF3, CDH2, FOS, IL10, KLF5, NFKB2, NR4A1, PMP22, PTGS2, S100A9, SLC12A6, TBX3, TNN

Column: ppat.1006216.s014.xls-工作表2-Unnamed_9
Genes (12): ATF3, FOS, GALR2, IL10, KLF5, MLLT11, NFAT5, NFKB2, NR4A1, PSRC1, TBX3, TGIF1
